Source: Rummagene, which extracts columns of genes from supplementary tables. Genes are given as human symbols even where the study used another organism, and not in the table's order.

Genes (22): A1BG ANKRD39 CA4 CDK14 CHCHD2 CXCR2 KAT6A MMP9 MRPL14 MRPL15 MRPL55 NDUFB7 NDUFS3 PRPS1 RBBP6 ROMO1 SEPHS1 SLC33A2 TANC2 TCN1 TMEM141 TRIM33
Column: 12918_2017_Article_444.nxml--Genes
Caption: from GSE 28042 [18], and the y axis represents the test statistics from GSE 33**5**  The list of 7 selected genes, which are in the list of the top 500 reproducbile genes selected by the copula mixture model [10], but have opposite signs of signals in two studiesCA4CDK14CXCR2HCG27MMETCN1TRIM33

Genes (6): CA4 CDK14 CXCR2 MME TCN1 TRIM33
Column: 12918_2017_Article_444.nxml--Gene

Paper: PMC5553769
